Source: Rummagene, which extracts columns of genes from supplementary tables. Genes are given as human symbols even where the study used another organism, and not in the table's order.

Genes (1045): AARS1, AATF, ABCB7, ABCF1, ABCF2, ABHD11, ABITRAM, ABRAXAS2, ACAA2, ACAT1, ACAT2, ACER3, ACKR1, ACOT9, ACSL1, ACSL5, ACTL6A, ACY1, ADAM23, ADAT1, ADK, AGFG2, AIFM1, AKAP8L, ALDH1A1, ALDH1B1, ALDH1L2, ALG12, ANGPT2, ANGPTL2, ANKMY2, ANKRD11, ANKRD12, ANKRD13A, ANP32E, APBA1, APEX1, APEX2, API5, APLN, APLP2, APMAP, APOBEC3C, APOD, APOL6, APOO, AQR, ARHGAP11A, ARHGAP17, ARHGAP35, ARHGDIA, ARL3, ARL6IP1, ARL6IP5, ARMH3, ARSB, ARSD, ASPHD2, ATAD2, ATIC, AURKA, AURKB, B3GNT5, B4GALT5, BAP1, BASP1, BAZ1A, BAZ1B, BBS4, BBS7, BCCIP, BCLAF1, BHLHE41, BLM, BLMH, BLTP3B, BMP1, BOD1L1, BOLA3, BPHL, BPTF, BRCA1, BRCA2, BRCC3, BRD9, BRIP1, BRMS1, BTBD9, BTD, BTRC, BUB1, C10orf143, C14orf119, C14orf93, C1QBP, C3orf62, C5orf34, C6orf132, C9orf78, CA11, CALHM5, CAPNS1, CARD11, CARD6, CASP6, CAST, CAVIN1, CBX5, CCDC125, CCDC152, CCDC186, CCDC43, CCDC88A, CCDC9, CCNA1, CCNE1, CCNE2, CCT5, CD2AP, CD2BP2, CD99L2, CDC23, CDC25C, CDC26, CDC45, CDC5L, CDC6, CDCA4, CDCA7L, CDK5RAP2, CDK9, CENPE, CENPF, CENPH, CENPI, CENPN, CENPO, CENPP, CENPQ, CENPU, CENPV, CEP55, CEP78, CEP89, CERS6, CFAP418, CHAF1A, CHAF1B, CHD4, CHEK1, CHMP2A, CHMP4B, CHRNA5, CHRNB1, CHST10, CHST3, CIB1, CIDEB, CIP2A, CKAP2, CKAP2L, CKAP5, CLCC1, CLDN1, CLMP, CLSPN, CLU, CMAS, CMTR1, CNDP2, CNOT12, CNPY3, CNPY4, COPS7A, COQ3, COQ5, COQ9, COX7C, CPS1, CPSF2, CPSF3, CREG1, CRELD1, CRELD2, CRNKL1, CRYL1, CRYZ, CSTF2, CTCF, CTSC, CTSD, CTSO, CWC22, CWF19L1, CXCL10, CXCL11, CXCL16, CZIB, DCAF1, DCAF11, DCTD, DDIAS, DDX1, DDX18, DDX21, DDX23, DDX31, DDX47, DFFA, DGCR8, DGUOK, DHRS11, DHRS7B, DHX16, DHX29, DHX58, DHX9, DIABLO, DIAPH1, DIAPH3, DIMT1, DIS3, DKC1, DKK2, DLAT, DLGAP5, DLST, DMAC2, DNAAF10, DNAJA1, DNAJC1, DNAJC14, DNAJC3, DNAJC7, DNALI1, DNMT1, DOK4, DOLPP1, DONSON, DPP3, DPP4, DRAM1, DSN1, DTL, DUS2, DUSP14, DUSP16, DYNC1LI1, DYNLT1, DYRK3, E2F7, E2F8, EAF1, EEA1, EEFSEC, EEIG2, EGR1, EIF2B3, EIF3A, EIF3C, EIF3CL, EIF4A3, EIF4B, EIF5B, EIF6, ELFN1, ELOA, ELOVL6, EMC10, EMC7, EML4, ENOX2, EPB41L3, EPRS1, ERAL1, ERMARD, ESM1, ESS2, EXO1, EXOSC9, FAABTP, FAHD1, FAIM, FAM20B, FAM32A, FANCE, FANCI, FAR2, FARSA, FBL, FBXL3, FBXO4, FCGR2A, FIG4, FILIP1L, FKBP15, FKBP4, FKBP7, FKBP9, FKRP, FLT1, FN3KRP, FOXM1, FTSJ3, FUCA2, FZD6, GALC, GALE, GALNT15, GALNT6, GAS2L3, GATAD2A, GATC, GBP4, GCC2, GCNT2, GEMIN5, GEN1, GFPT2, GINS1, GINS2, GJA1, GLA, GLB1L, GLDC, GLE1, GLIPR1, GLOD4, GLRX2, GLYR1, GMEB1, GMNN, GMPPB, GMPR, GMPR2, GMPS, GNAI3, GNE, GNL2, GNMT, GNPNAT1, GOLM1, GPALPP1, GPATCH1, GPR107, GPRC5B, GPSM2, GPX8, GRB2, GRK2, GSS, GTF2A1, GTF2B, GTF2H3, GTPBP8, H1-0, H1-10, HABP4, HACD2, HACD3, HACL1, HADHA, HAPSTR1, HARS1, HBEGF, HCCS, HDDC2, HDHD2, HEATR6, HIGD2A, HIRIP3, HIVEP3, HJURP, HK1, HK2, HLA-DPA1, HMBOX1, HMBS, HMGCS1, HMGXB4, HMMR, HNRNPA0, HNRNPM, HNRNPUL2, HOXB5, HOXB7, HOXC13, HPSE, HRCT1, HROB, HSDL2, HSPA4L, HSPA5, HSPD1, HSPH1, HTATSF1, HTR1D, HYKK, HYOU1, ICMT, IFI30, IFT52, IFT56, IGFBP2, IK, IL13RA1, IL1R1, IL33R, IMMT, IMPA1, IMPACT, INAFM2, INCENP, ING2, INTS13, INTS4, INTS7, IPO11, IQCE, ISG20L2, ISOC1, ITGA6, JUN, KARS1, KCTD2, KCTD20, KCTD5, KDM1A, KDM1B, KHDRBS1, KIAA0586, KIAA1549, KIF11, KIF15, KIF20A, KIF22, KIF23, KIF24, KIF3B, KIFAP3, KIFC1, KITLG, KLHL18, KLHL26, KLHL27, KLHL5, KNL1, KNSTRN, KPNA4, KRR1, KYAT3, LAMC2, LAMP3, LANCL2, LAS1L, LDHA, LETM2, LGMN, LIN7C, LMAN2L, LMLN, LMNB1, LMNB2, LMO7, LOXL1, LRIF1, LRPAP1, LRRC40, LRRCC1, LSG1, LSM1, LSM3, LSM4, LTV1, LY6K, LYAR, M6PR, MACO1, MAN1A1, MAN2B1, MAN2B2, MANF, MAOA, MAP7D3, MAPRE1, MARCHF4, MARVELD1, MASTL, MBD4, MBTPS1, MCAT, MCF2, MCM10, MCM2, MCM3, MCM6, MCM7, MCUR1, MDC1, MDP1, ME2, MECR, MED1, MELK, MELTF, MESD, METAP1, MFAP1, MFGE8, MFSD2A, MIF4GD, MIOS, MIS18BP1, MKI67, MLEC, MMP1, MNS1, MOB4, MOCOS, MORC4, MORN2, MPP1, MRM1, MRPL11, MRPL18, MRPL40, MRPL45, MRPL48, MRPL51, MRPS14, MRPS17, MRPS5, MRTO4, MSANTD3, MSANTD4, MSH2, MSH3, MSH6, MSMP, MSN, MSRB1, MTCH2, MTFR2, MTHFD1, MTREX, MUL1, MXRA7, MYBBP1A, MYBL2, MYDGF, MYH10, N4BP1, NAA15, NAA50, NAAA, NAGK, NALF1, NAP1L5, NAT1, NAT10, NBN, NCAPD2, NCAPD3, NCAPG, NCAPG2, NCAPH, NCOA5, NCS1, NDC1, NDC80, NDE1, NDEL1, NDUFA1, NDUFB10, NDUFS1, NDUFS3, NEDD1, NEFH, NEGR1, NEK2, NELFCD, NES, NEXN, NFE2L1, NFIL3, NFIX, NFKBIB, NHEJ1, NIBAN1, NIF3L1, NIFK, NIPA2, NIPAL3, NIT2, NLE1, NLN, NMT1, NMU, NOC3L, NOL10, NOL7, NOLC1, NOMO1, NOP14, NOP58, NR2C2AP, NRAS, NRBP1, NRGN, NRIP3, NSDHL, NT5DC1, NT5DC3, NUB1, NUBP1, NUCKS1, NUDC, NUDT19, NUDT2, NUDT3, NUDT5, NUF2, NUFIP1, NUP133, NUP93, NUSAP1, NVL, NXT2, OASL, OAZ2, OCRL, ODF2, OGFOD1, OGFOD3, OGFRL1, OIP5, OLFML3, OPN3, ORC1, OS9, OSBPL1A, OSBPL2, OSGEPL1, OTUD7B, P4HA1, PAAF1, PACSIN2, PAF1, PAICS, PAK1IP1, PANX1, PARP1, PARP2, PARP3, PCDH17, PCDHB14, PCM1, PCMT1, PCYOX1L, PDAP1, PDCD11, PDCL, PDGFRL, PDIA5, PDIA6, PDRG1, PDSS2, PEG10, PELO, PES1, PFDN2, PFKFB1, PGD, PHAF1, PHB1, PHKA1, PIGB, PIGBOS1, PIGK, PIGN, PIGT, PIK3CG, PITPNA, PLA2G15, PLA2G4A, PLAAT4, PLAUR, PLCD4, PLEK2, PLEKHB2, PNO1, PNP, PNPLA8, POGLUT2, POGLUT3, POLE2, POLR1A, POLR1E, POLR2E, POLR2L, POLR3A, POLR3B, POLR3D, POLR3G, POLR3K, POMT1, POP1, PPIE, PPIG, PPIL4, PPIP5K1, PPM1G, PPP1R8, PPP2R3C, PPP4C, PPRC1, PPT1, PRAMEF5, PRCC, PRCP, PRDX1, PRDX5, PRIM1, PRIM2, PRKAR1A, PRKAR2A, PRKCQ, PRKCSH, PRPF31, PRPF38A, PRPF4, PRPS1, PRR11, PRRC2C, PSIP1, PSMA3, PSMA4, PSMC2, PSMC3, PSMD1, PSMD12, PSME1, PSME3, PSME3IP1, PSMG1, PTGES3L-AARSD1, PTPN22, PTPN3, PTPRA, PUS3, PUS7, PXK, PYROXD2, QNG1, QPCT, QPCTL, QSOX1, RAB11A, RAB11B, RAB14, RAB15, RAB21, RAB3B, RAB8A, RAB8B, RABAC1, RABL3, RAD51, RAD51AP1, RALB, RALBP1, RANBP3, RANBP6, RAP1A, RBBP5, RBBP6, RBBP7, RBBP9, RBL1, RBM23, RBMX2, RBSN, RCN3, RFC2, RINT1, RIOK1, RIOK2, RIPK1, RMI2, RNASEH2A, RNF185, RNF25, RNGTT, ROCK1, ROCK2, RPAP2, RPAP3, RPF2, RPGRIP1L, RPP14, RPUSD2, RRM1, RRP1, RRP36, RRS1, RSL1D1, RTCB, RTF1, RTF2, RUVBL1, SACK1D, SAE1, SAFB, SAMD9, SAP30BP, SASS6, SBDS, SCARA3, SCCPDH, SCRN1, SDC4, SDE2, SEC11C, SEC22A, SEC23B, SEC63, SELENBP1, SEMA4A, SEPHS1, SERBP1, SERPINB9, SERPIND1, SGO2, SGTA, SH3BP5L, SH3RF2, SHMT2, SIAE, SKA1, SKA2, SKA3, SLC25A10, SLC25A19, SLC25A20, SLC25A44, SLC30A6, SLC35B4, SLC35F2, SLC38A5, SLC41A2, SLC4A1AP, SLC9A7, SLCO4A1, SLFN11, SLFN5, SLK, SMAP2, SMARCC1, SMC2, SMC3, SMC4, SMC6, SMG7, SMPD1, SMS, SMU1, SNRNP27, SNRNP40, SNRPB, SNRPD1, SNRPN, SNUPN, SNX12, SNX2, SNX4, SPAG5, SPAG7, SPC24, SPC25, SPDL1, SPOUT1, SPR, SPRYD3, SRD5A3, SRP68, SRP72, SRPRA, SRPX2, SRR, SRRT, SSRP1, ST6GALNAC1, STAMBPL1, STEAP2, STIL, STIP1, STK38, STRN, STX18, STX8, SUCLA2, SUCO, SUMF2, SUPT16H, SUPT5H, SUPT6H, SUPV3L1, SUSD1, SYAP1, TAPBPL, TARS2, TBC1D19, TCAF1, TCEANC2, TCF20, TCHP, TCOF1, TCTN3, TERF2, TES, TEX2, TFIP11, THAP10, TIMELESS, TIMM22, TIMM23, TIPIN, TK1, TLR1, TLR3, TLR6, TMEM106A, TMEM171, TMEM184C, TMEM38B, TMEM53, TMEM97, TNFSF13, TNFSF18, TNFSF4, TNKS, TNRC6C, TOMM34, TOP1, TOP2A, TOP6BL, TPM4, TPR, TPX2, TRADD, TRIM21, TRIM41, TRIM44, TRIP11, TRIP13, TRIR, TRMT6, TRUB2, TSEN54, TSGA13, TSLIG3A, TSR2, TTC1, TTF1, TTK, TTLL1, TTLL11, TUBG1, TULP3, TUSC1, TXLNG, TXNDC17, TXNL4A, TXNL4B, TYW3, UBB, UBE2Q1, UBOX5, UBR7, UCHL3, UEVLD, UFL1, UGDH, ULBP3, UNG, UPF2, UQCRC2, URM1, USP1, USP18, USP8, UTP14A, UTP4, UXS1, VAMP5, VAMP8, VANGL1, VPS25, VPS39, VPS4A, VPS72, VRK1, VSIG1, WASHC2C, WBP11, WDHD1, WDR3, WDR59, WDR62, WDR70, WIPF2, WTAP, XPOT, XRCC4, XRCC5, XRCC6, YARS1, YIPF1, ZBTB22, ZBTB33, ZBTB39, ZBTB9, ZC3H13, ZC3H18, ZG16B, ZMAT2, ZMAT5, ZNF106, ZNF112, ZNF24, ZNF35, ZNF367, ZNF41, ZNF474, ZNF480, ZNF622, ZNF766, ZNF81, ZNHIT6, ZPR1, ZRANB3, ZSCAN21, ZSCAN26, ZW10, ZWILCH
Column: DataSheet2.XLSX-Gene_lists_Fe_ions-Fe_1
Caption: enrichment analysis revealed that, 1 day after exposure to a single X-ray dose of **2**  Click here for additional data file

Genes (636): ABCB10, ABHD10, ABHD11, ABHD15, ABHD16A, ACACA, ACAT2, ACER3, ACKR1, ACLY, ACSL3, ACTL6A, ADAMTS9, ADGRE5, ADGRL2, AKAP1, AMD1, ANKRD16, ANLN, ANP32E, APOL1, AQP5, ARHGAP11A, ARHGAP17, ARHGAP26, ARHGEF11, ARL6IP1, ASF1B, ASPM, ATAD2, ATAD5, ATIC, ATP2A3, AUNIP, AURKA, AURKB, B4GALT6, BARD1, BIRC5, BLM, BLMH, BMPR1A, BORA, BRCA1, BRCA2, BRD8, BRI3BP, BRIP1, BUB1, C18orf54, C1QBP, C1orf226, C2CD2L, C4orf46, C5orf34, CABLES2, CACYBP, CAD, CAPN15, CCDC190, CCNA2, CCNB1, CCNB2, CCNE1, CCNE2, CCNF, CCT4, CCT5, CCT8, CD28, CDC20, CDC25A, CDC25B, CDC25C, CDC45, CDC6, CDC7, CDCA2, CDCA3, CDCA4, CDCA7, CDCA7L, CDCA8, CDH24, CDK1, CDK2, CDK5RAP2, CDKN2C, CDKN3, CECR2, CENPE, CENPF, CENPH, CENPI, CENPK, CENPM, CENPN, CENPO, CENPP, CENPQ, CENPU, CENPV, CEP128, CEP15, CEP55, CEP78, CEP85, CEP97, CHAC2, CHAF1A, CHAF1B, CHEK1, CHRNA5, CHST3, CHTF18, CIP2A, CIT, CKAP2, CKAP2L, CKAP5, CKS2, CLCC1, CLN6, CLSPN, CLUH, COL18A1, COQ2, COQ3, CPSF1, CSE1L, CTCF, CTNNAL1, CTPS1, CTSC, CXCL8, CYP51A1, DAAM1, DBF4, DCAF11, DCLRE1B, DDX19B, DDX60, DEK, DEPDC1, DEPDC1B, DHCR24, DHCR7, DHH, DHRS13, DHX9, DIAPH3, DIS3L, DKC1, DLGAP5, DLL1, DNA2, DNAJC9, DNMT1, DONSON, DSCC1, DSN1, DTL, DTYMK, DYNC2I2, E2F1, E2F4, E2F7, E2F8, ECT2, EEA1, EEF2K, EFTUD2, EIF4A3, EIF4G1, EML3, EML4, EMP2, ENDOD1, EPB41L1, ERCC6L, ERI1, ERI3, ERLIN1, ERVFRD-1, ESCO2, ESPL1, ETV4, EXO1, EZH2, F2R, FAM111A, FAM111B, FAM161A, FAM171A2, FAM20C, FAM241A, FANCA, FANCD2, FANCE, FANCG, FANCI, FAR2, FASN, FBL, FBXO5, FDFT1, FEN1, FIGNL1, FIRRM, FJX1, FOXM1, FOXRED2, G2E3, GALNT15, GART, GAS2L3, GATA2, GCNT1, GEN1, GINS1, GINS2, GJA5, GJC1, GLRB, GMNN, GMPS, GPD2, GPSM2, GTPBP8, GTSE1, H1-1, H1-10, H1-2, H1-4, H1-5, H2AC13, H2AC15, H2AC17, H2AC19, H2AC20, H2AC21, H2AC4, H2AC6, H2AC8, H2AX, H2AZ1, H2AZ2, H2BC13, H2BC14, H2BC15, H2BC17, H2BC26, H2BC3, H3C11, H3C12, H3C15, H4C1, H4C11, H4C12, H4C13, H4C3, H4C5, HACD2, HACD3, HADH, HASPIN, HAUS1, HAUS6, HAUS8, HDAC6, HEATR6, HELLS, HJURP, HLA-DPA1, HLTF, HMGB2, HMGCR, HMGCS1, HMMR, HNRNPF, HNRNPM, HNRNPR, HOXC13, HROB, HSPA1A, HSPA1B, HSPD1, HSPH1, HTR1B, ICMT, IDH2, IDI1, IFT56, INCENP, ING2, INSIG1, INTS6L, INTS7, IQGAP3, IRAK3, KCNT2, KDM1A, KHK, KIAA0586, KIF11, KIF14, KIF15, KIF18A, KIF18B, KIF20A, KIF20B, KIF22, KIF23, KIF24, KIF2C, KIF4A, KIFC1, KNL1, KNSTRN, KNTC1, KPNA2, KPNB1, LBR, LDLR, LGALS9B, LIN9, LIPE, LMNB1, LMNB2, LOXL1, LPCAT2, LRCH2, LRP8, LRRC52, LRRC75A, LRRCC1, LXN, MAD2L1, MAGI3, MAN2A1, MAP3K1, MAP3K6, MAST2, MASTL, MAZ, MBD3, MBD4, MCM10, MCM2, MCM3, MCM4, MCM5, MCM6, MCM7, MCM8, MCMBP, MDC1, MECR, MELK, METAP1, MEX3D, MGAT5, MID1IP1, MIPEP, MIS18BP1, MKI67, MLLT3, MMD, MMP15, MMP16, MND1, MNS1, MORC4, MPP1, MRTO4, MSH2, MSH6, MT1G, MTFP1, MTFR2, MTHFD1, MYBL1, MYBL2, MYH10, MYRIP, MZT1, NASP, NCAPD2, NCAPD3, NCAPG, NCAPG2, NCAPH, NCAPH2, NCBP1, NCOA5, NDC1, NDC80, NDE1, NEDD1, NEIL3, NEK2, NEMP1, NES, NET1, NETO2, NHSL2, NLN, NOL11, NOLC1, NOP14, NR2C2AP, NSD2, NUBP1, NUF2, NUP107, NUP153, NUP155, NUP188, NUP205, NUP35, NUP85, NUSAP1, OIP5, ORC1, OSBPL6, OSGEPL1, OSMR, PAFAH1B3, PAGR1, PAICS, PAK6, PAQR4, PARP1, PARP2, PARPBP, PASK, PBK, PCDH17, PCLAF, PCNT, PDE3A, PDS5B, PEG10, PEX6, PFAS, PHF19, PHTF2, PIK3C2B, PIK3CG, PIMREG, PLA2G4A, PLK1, PLK4, PLXND1, POGLUT3, POLA1, POLA2, POLD1, POLE, POLE2, POLQ, POLR1C, PPAT, PPCDC, PPIL1, PPP1R16B, PPRC1, PRC1, PRIM1, PRKD1, PRMT7, PSIP1, PSMC3, PSMG1, PTCH1, PTDSS1, PUS7, PYGL, RAD51, RAD51AP1, RAD54B, RASSF1, RBBP8, RBL1, RCC1, RCC2, RCN1, RFC2, RFC3, RFC4, RFC5, RFWD3, RHNO1, RIBC2, RIOK1, RLIG1, RMI1, RMI2, RNASEH2A, RNF26, RPA1, RPAP3, RRM1, RRM2, RRP1B, RUMY4, SAAL1, SACK1D, SARM1, SASS6, SCARA3, SCD, SCML2, SDAD1, SELENBP1, SEMA3G, SERPINB9, SFMBT1, SGF29, SGO1, SGO2, SH2B2, SHCBP1, SHMT1, SIRPA, SKA1, SKA3, SLBP, SLC19A1, SLC1A4, SLC1A5, SLC25A19, SLC38A5, SLC5A6, SLCO2A1, SMARCD2, SMC1A, SMC2, SMC3, SMC4, SNRNP40, SNRPD1, SPAG5, SPATA33, SPC24, SPC25, SPDL1, SPIN4, SQLE, SRRT, SRSF1, SSRP1, ST8SIA4, STIL, STIP1, STK17B, SUN2, SUPT16H, SUV39H1, SUV39H2, SUZ12, TACC3, TAF5, TAP2, TBCD, TECR, TELO2, TEX30, TFAP4, TFRC, THAP10, THAP12, THOC1, TICRR, TIMELESS, TIPIN, TK1, TMEM106C, TMEM143, TMEM201, TMEM38B, TMEM88, TMEM97, TMPO, TNFSF18, TOMM40, TOP2A, TOPBP1, TPX2, TRAIP, TRAP1, TRIB2, TRIP13, TTF2, TTI1, TTK, TUBGCP3, TYMS, UBA2, UBE2C, UBE2Q2, UBE2S, UBE2T, UBR7, UHRF1, UNG, URB2, USP1, USP13, USP37, VANGL1, VARS1, VARS2, VRK1, WASF1, WDHD1, WDR62, WDR76, WEE1, XPO1, XPO5, XPOT, XRCC3, YAP1, ZCCHC14, ZFP30, ZNF215, ZNF239, ZNF367, ZNF567, ZNF574, ZNF639, ZPR1, ZW10, ZWILCH, ZWINT
Column: DataSheet2.XLSX-Gene_lists_Fe_ions-Fe_2
Caption: enrichment analysis revealed that, 1 day after exposure to a single X-ray dose of **2**  Click here for additional data file

Genes (637): ABCA6, ABCA8, ABCB1, ABHD14B, ABL1, ACKR1, ACO1, ACP2, ACP5, ACSS2, ACTMAP, ADA, ADAM23, ADARB1, ADCY4, ADGRG6, ADGRL1, ADM, ADRA1B, ADSS1, AEBP2, AFAP1L1, AGFG2, AHDC1, AIF1L, ALDH1A1, ALDH2, ALDH6A1, ALDH9A1, ALKBH7, ANGPT1, ANKRD16, ANKS1A, ANLN, ANP32B, AQP5, AR, ARAP3, ARHGAP26, ARHGAP31, ARHGAP4, ARHGEF15, ARHGEF17, ARL6IP1, ARRDC2, ASAP3, ASPM, ATAD2, ATP13A2, ATP2A3, ATP2B1, ATXN1, B4GALT1, BCAM, BCAS3, BCKDHA, BCR, BFSP1, BGN, BIN1, BMP4, BMP6, BMX, BRPF3, BTD, BUB1, C1orf21, C1orf226, C3orf62, CABLES1, CALCRL, CALHM2, CASKIN2, CASP12, CASTOR1, CAVIN1, CAVIN2, CBX5, CCDC121, CCDC80, CCDC85A, CCDC88C, CCM2L, CCNA2, CCNE2, CD40, CDC20, CDC25B, CDC42EP1, CDH24, CDK1, CDK19, CDKN1B, CDKN2C, CEBPD, CEP55, CEP57, CERK, CERS6, CHST11, CIC, CIZ1, CKAP2L, CLIP3, CLU, CMIP, CNNM3, CNTNAP3B, CPD, CPNE2, CREBBP, CRIP2, CRNKL1, CRYL1, CSRNP1, CTDSP2, CTDSPL, CTNNAL1, CTSC, CTSF, CXXC5, CYP2U1, DAAM1, DAB2IP, DAPK1, DBP, DCAF11, DELE1, DEPP1, DHRS13, DHRS3, DHRS7B, DIAPH3, DIPK1B, DKK2, DLGAP5, DLL4, DNAJB12, DNAJB4, DNAJC4, DOCK9, DOLK, DPYD, DPYSL2, DTL, DYNLT5, E2F8, ECH1, EDN1, EEF2K, EEIG2, EFCAB11, EFNA1, EHD2, EHMT2, ELF2, ELK3, ELMO1, EMCN, EMP2, EPB41L1, EPB41L2, EPB41L4A, EPB41L5, EPHB4, EPN1, ERMP1, ERVFRD-1, ESAM, EXOC6, F2R, FAM111B, FAM117A, FAM117B, FAM124B, FAM167B, FAM171A2, FAM171B, FAM204A, FAM43A, FAM50B, FAM78A, FANCE, FAR2, FAT4, FBN1, FCGRT, FGD1, FGD5, FHL2, FHOD1, FILIP1L, FLNB, FLOT2, FMNL3, FNBP1, FOCAD, FOXC1, FOXM1, FOXN3, FOXO1, FOXO4, FOXP4, FOXRED2, FZD1, FZD8, GAB3, GALC, GALNT10, GALNT15, GAS2L3, GAS6, GATA2, GCHFR, GCNT1, GDF6, GDPD5, GFUS, GGA2, GGT5, GHDC, GIMAP1-GIMAP5, GIMAP4, GIMAP6, GIMAP8, GINS2, GIPC2, GJA5, GLRB, GMFG, GNG11, GNMT, GPC6, GPR146, GPRC5B, GRAMD1C, GRAP, GRAPL, GRK2, GSTT1, GULP1, H1-2, H2AZ1, H2BC14, H3C11, H3C15, H3C3, H4C3, H6PD, HCN2, HDAC5, HEG1, HES1, HIVEP3, HLA-DPA1, HMBOX1, HOMER3, HOMEZ, HOXA2, HOXA4, HOXD8, HRCT1, HSD17B11, HTR1B, HTR1D, HTR2B, HVCN1, HYAL1, IFT122, IGBP1, IGFBP4, IL13RA1, IL15RA, IL17RA, IL1RAPL1, INPP5D, INPP5K, INSR, IQCK, IRAK3, JUND, JUP, KALRN, KANK2, KAT6A, KAT6B, KAZALD1, KCNB2, KCTD12, KIF11, KIF15, KIF17, KIF20A, KIF22, KIF23, KIRREL1, KLF11, KLF12, KLHDC8B, KLHL24, KNL1, KPNA2, LAMA2, LAMB2, LCORL, LDB1, LDLRAP1, LDOC1, LGR4, LHFPL2, LIMS2, LMBR1, LMBRD1, LMCD1, LOX, LPCAT2, LRCH1, LRP5, LRP6, LRRC32, LRRC75A, LTBP3, LXN, MACF1, MAML1, MAN1A1, MANSC1, MAP3K11, MAP3K3, MAPK3, MARCHF8, MARCKSL1, MAST3, MCM6, MECOM, MED12, MEGF6, MEGF9, MEIS2, MEPCE, MEST, MFAP2, MFAP3, MFNG, MGAT1, MGP, MID1, MKI67, MKNK2, MLLT1, MLLT3, MMP15, MMP16, MMP2, MPPE1, MRC1, MRTFB, MSH6, MTBP, MTHFD2L, MTMR10, MTSS2, MYLIP, MYO5C, MYORG, MYRIP, N4BP3, NAA38, NBEA, NCAPH, NDC80, NEDD9, NEIL3, NEK6, NFIC, NHEJ1, NOB1, NOD2, NOS1AP, NOTCH1, NOVA2, NPR1, NR2F2, NR5A2, NRARP, NRGN, NRM, NRP2, NUAK1, NUMA1, NUSAP1, OLFML3, OLIG2, OMD, OR1L8, OR52M1, ORAI1, ORAI3, OSBPL6, OTUD1, P3H4, PATZ1, PBK, PCDH10, PCDH7, PCGF2, PCIF1, PDCL, PDE3A, PDGFB, PDK4, PDPR, PER1, PHF19, PHLDB2, PHLPP1, PIK3C2B, PIK3CG, PINK1, PIR, PITPNC1, PITPNM3, PKD1L1, PKHD1L1, PKIG, PKP4, PLCG1, PLD2, PLEKHA6, PLK1, PLLP, PLPP1, PLPP3, PLPPR2, PLSCR4, PLVAP, PNPLA2, POFUT4, POU6F1, PPP1R13B, PPP1R16B, PPP1R9B, PPP3CA, PPP5C, PRCP, PRDM11, PREX2, PRICKLE1, PRKD1, PRKD2, PRR15, PRTG, PSIP1, PTCH1, PTDSS1, PTER, PTPRB, PTPRE, PTPRG, PXDC1, PXK, PXMP2, RAB3D, RAMP2, RAPGEF3, RAPH1, RARA, RECK, RERE, RFK, RFLNB, RFTN1, RFX3, RGCC, RGL1, RGL2, RGS3, RHOJ, RILPL1, RMND5A, RNASE1, RNF44, ROBO4, RPS6KA2, RRM2, RSPO3, RTKN, RUNX1T1, RXRA, S1PR1, SACK1D, SAMD1, SARM1, SCAP, SCARF1, SELENBP1, SELENON, SEMA4C, SEMA6B, SEMA6C, SERPINF1, SERTAD4, SF3A2, SGCE, SGF29, SH3RF1, SHE, SHMT1, SIGIRR, SIK2, SIRPA, SKA1, SKA3, SKI, SKIL, SLC10A7, SLC16A7, SLC1A1, SLC1A5, SLC25A30, SLC43A1, SLC43A3, SLC44A2, SLC46A1, SLC49A4, SLCO2A1, SLCO4A1, SMAD6, SMAD7, SMARCD2, SMCHD1, SMIM13, SNED1, SNRPN, SOBP, SORBS3, SORT1, SOX18, SP1, SPATA6, SPRY1, SPRY3, SPTAN1, SRPX, SSH2, ST3GAL1, ST3GAL5, ST6GAL1, ST6GALNAC3, STARD8, STAT5A, STK17B, STK38L, SUN2, SUSD5, SYBU, SYNE3, TACC3, TAMALIN, TANC1, TAOK2, TBC1D15, TBC1D4, TBCEL, TCF7L1, TCF7L2, TCP11L2, TEAD2, TECR, TEK, TEX2, TFAP4, THAP11, THRA, THSD7A, TIE1, TIPE1, TK1, TMEM150C, TMEM204, TMEM39B, TMEM88, TMPO, TMT1A, TMTC2, TNFSF13, TNRC18, TNRC6C, TNS1, TNS2, TOP2A, TPCN1, TPST2, TPX2, TRAF7, TRIB2, TSC22D3, TSEN54, TSPAN6, TTC17, TTC21B, TTK, TXNDC16, TXNIP, UACA, UBALD1, UBL7, USP31, VASH1, VKORC1L1, VWF, WASF1, WASF2, WASF3, WBP1L, WDTC1, WFS1, WSCD1, WWC3, YPEL3, ZBED3, ZBTB39, ZBTB44, ZBTB8A, ZCCHC14, ZFAND1, ZFP36L2, ZMYM3, ZNF358, ZNF362, ZNF366, ZNF414, ZNF467, ZNF521, ZNF574, ZNF609, ZNF689
Column: DataSheet2.XLSX-Gene_lists_Fe_ions-Fe_3
Caption: enrichment analysis revealed that, 1 day after exposure to a single X-ray dose of **2**  Click here for additional data file

Genes (143): ABCC1, ABCC3, ACTB, ADAM20, ADAMTS6, ANXA2, ARHGDIG, ARHGEF28, ARPC1A, B9D2, BCAR3, BIRC6, BMP6, BOLA2, BRI3, CAPN7, CCDC142, CCNL1, CCNL2, CDKN1B, CFAP54, CLBA1, CNTNAP3B, COA4, COA5, COL8A1, DCDC1, DDT, DDX5, DDX60L, DGLUCY, DMTF1, DNAJC5, EID3, ENTPD4, EVI5, FBXO9, FLRT2, FRAS1, FTH1, GFOD1, GP6, GPR21, GTF2I, GTF2IRD2B, HDAC7, HERC4, HMGA2, HYCC2, ID3, IFI44, IFI44L, IFRD1, INTS6, IP6K2, KAT2A, KCNJ9, KCNK4, KDM5D, KLHL21, KRTCAP2, LAMA5, LENG8, LMBR1L, LRRC37A, MACF1, MBNL1, MCM3AP, MON2, MRPL55, MT-ND3, MYSM1, NDUFB11, NEDD9, NOTCH1, NPIPB11, NPIPB4, NPIPB5, PCID2, PCMTD1, PLD1, PLGLB1, PLK2, PLK3, PLSCR1, PNISR, PNRC1, PPIP5K1, PRKCE, PSPC1, PTBP2, RBM39, RNF11, RNPC3, RPL13A, RPL23, RPL34, RPL35A, RPL3L, RPL7A, RPLP0, RPLP1, RPLP2, RPS18, RPS27, RPS27L, RPSA, RSRP1, SDHA, SHANK3, SKP1, SPRY1, SRGAP2, SRSF5, SRSF9, STAB1, SUMF1, TAMALIN, TANC1, TAS2R3, TASP1, TFPI, TMEM165, TMEM208, TMSB4X, TRIO, TSSK3, TTC14, TTC6, TXNRD1, UBR4, ULK4, UPK3BL1, UPP1, WDFY3, WSB1, ZBED5, ZBTB16, ZMAT3, ZNF250, ZNF280D, ZNF649, ZRANB2
Column: DataSheet2.XLSX-Gene_lists_Fe_ions-Fe_4
Caption: enrichment analysis revealed that, 1 day after exposure to a single X-ray dose of **2**  Click here for additional data file

Genes (170): ACER2, ACTA2, ADAMTS6, ADARB1, AEN, AKR7A2, ALDH3A1, ALDH3A2, AMZ2, ANXA4, APLP1, APOBEC3C, APOBEC3H, APOD, ARHGAP22, ASCC3, ASTN2, ATOSB, BAX, BBC3, BCL2L1, BLOC1S2, BTG2, C10orf88, CA13, CABYR, CCDC25, CCDC90B, CCN1, CCNG1, CDH11, CDKN1A, CEACAM1, CEP120, CES2, CMBL, COX7A2L, CROT, CYFIP2, DCP1B, DCUN1D3, DDB2, DGKA, DPYSL4, DRAM1, DUSP1, EBI3, EDA2R, EFNB1, EGR1, EPN3, FAS, FBXO22, FBXW2, FCHO2, FDXR, FEZ1, FGF2, FNDC4, FOSL1, FOSL2, GABRA2, GADD45A, GADD45B, GAL3ST4, GASK1B, GBE1, GDAP2, GDF15, GDF5, GPR183, GPX1, HECW2, HMGA2, HOXC12, HSPA4L, IFNK, IL32, ISCU, ITGA2, KCNJ2, KCNK6, LHFPL4, MAMDC2, MARCHF3, MBD5, MDM2, MGARP, MID2, MIMS2, MLXIP, MR1, MRPL53, NCS1, NECTIN4, NEDD9, NPFFR2, NRG1, NTPCR, OR2T6, ORAI3, OSBPL3, PCNX2, PDGFA, PDGFC, PHLDA3, PHPT1, PLCD3, PLEKHM1, PLK2, PLK3, PLXNB2, PNRC1, POLH, PPM1D, PSTPIP2, PTCHD4, PTP4A1, PVR, RAB33B, RAP2B, RBM38, RPL34, RPL35A, RPS27L, RRM2B, SERTAD1, SERTM1, SESN1, SESN2, SLC16A13, SLC7A2, SMDT1, SPATA18, SPATA7, SPMAP2L, SRGAP2, STING1, SUPT4H1, TBC1D22B, TIGAR, TMC7, TMEM183A, TMEM204, TMEM217, TMEM47, TNFRSF10C, TNFSF4, TOB1, TP53I3, TP53INP1, TP53INP2, TRIAP1, TRIM32, TSSK3, UBC, UBL4B, UPP1, VWCE, WSB2, XPC, XPR1, YBX3, ZC3H12C, ZMAT3, ZNF79, ZNF841, ZNF862, ZNF875, ZNRF1
Column: DataSheet2.XLSX-Gene_lists_Fe_ions-Fe_5
Caption: enrichment analysis revealed that, 1 day after exposure to a single X-ray dose of **2**  Click here for additional data file

Genes (529): ACER2, ACOT9, ACSL1, ACTA2, ACTR3, ADAMTS1, ADAMTS6, ADK, AEN, AGPS, AHNAK2, ALDH1B1, ALDH1L2, ALDH3A1, ALDH3A2, AMZ2, ANGPT2, ANKIB1, ANKRD1, ANKRD35, ANKRD44, ANXA4, AOX1, AP1S1, AP4E1, APAF1, APBA2, APCDD1L, APLN, APLP1, APOBEC3C, APOBEC3G, APOD, AREG, ARFGEF3, ARHGAP22, ARHGAP24, ARL5B, ARPC5L, ARRDC3, ARSA, ARSJ, ARSK, ASCC3, ASNS, ASTN2, ATF3, ATG4A, ATOSB, ATP13A3, ATP1B1, ATP6V1B2, ATP6V1D, AXL, B3GNT5, BAG2, BAK1, BASP1, BAX, BAZ1A, BBC3, BBS5, BBS7, BHLHE40, BIRC3, BLOC1S2, BMAL2, BTG3, BYSL, BZW1, C10orf88, C11orf91, C11orf96, C1GALT1, C2orf66, C3orf52, C6orf62, CA13, CABYR, CAPZA1, CCBE1, CCDC122, CCDC90B, CCL5, CCNA1, CCND1, CCNK, CCP110, CD276, CD44, CD68, CDC42EP3, CDH13, CDIN1, CDKL5, CDKN1A, CDKN2B, CEACAM1, CEBPB, CEP15, CES2, CHAC1, CITED2, CLDN1, CLMP, CMAS, CMBL, CNEP1R1, COL4A6, COPS4, COPS8, COPZ2, COQ3, CPA4, CPNE7, CSGALNACT2, CXCL10, CXCL11, CYB5R4, CYFIP2, CYLD, CYP51A1, CYTL1, DCBLD2, DDB2, DESI1, DGKA, DHCR24, DHCR7, DHRS9, DKK1, DNAJC21, DNAJC27, DNAJC6, DOCK10, DOCK7, DPH6, DPYSL4, DRAM1, DRP2, DSEL, DUSP1, DUSP10, DUSP14, DUSP4, DUSP5, DYNLT1, DYRK3, E2F7, EBI3, EBNA1BP2, EDA2R, EED, EFNB1, EGFR, EGR1, ELL2, ENTPD6, EPB41L3, ERV3-1, ESM1, FAM114A1, FAM229B, FAM91A1, FAS, FBN2, FBXO22, FDX1, FDXR, FEZ1, FGF2, FGF5, FGL2, FKBP1B, FLNC, FNDC4, FOSL1, FOXC2, FOXG1, FRMD5, FST, FSTL3, GADD45A, GAL3ST4, GAMT, GANC, GASK1B, GBE1, GBP1, GBP5, GCKR, GCLM, GCNT2, GDF15, GDF5, GFPT2, GJA1, GLIPR1, GLIPR2, GLRX, GLRX3, GNPNAT1, GOLT1B, GPC1, GPR37, GPX1, GSDMC, GSDME, GSE1, HBEGF, HDAC9, HDDC2, HECW2, HES2, HMGA2, HMGCS1, HMOX1, HSDL2, HSPA4L, IARS1, ID1, IGFBP3, IKBKE, IL1A, IL22RA1, IL32, IL33R, INSIG1, INSYN2B, IPPK, IRAK2, ISCU, ITGA2, ITGA3, ITGA6, ITGBL1, ITPR3, KCTD1, KCTD9, KIAA0513, KIF3A, KITLG, KLF10, KLF2, KLF6, LACC1, LACTB, LAMA3, LAMC2, LAMP3, LAPTM5, LDLR, LIPG, LMBR1L, LMLN, LPXN, LRP8, LTBP1, LURAP1L, LY6K, MALL, MAMDC2, MAP4K5, MCC, MDM2, ME1, MELTF, MET, MFSD12, MGLL, MGRN1, MGST1, MIMS2, MLEC, MLLT11, MLXIP, MMP1, MOCOS, MPHOSPH6, MPP4, MR1, MRPL15, MRPL39, MSMO1, MT2A, MTHFD1L, MTMR11, MXD1, MYL6, NABP1, NADSYN1, NAGK, NALCN, NAV2, NAV3, NCEH1, NCR3LG1, NCS1, NDRG3, NDUFAF8, NECTIN4, NFE2L3, NIBAN2, NLGN1, NLN, NME1, NOCT, NOL6, NOPCHAP1, NOTCH2, NPC1, NRCAM, NRG1, NRIP3, NSG1, NSUN2, NT5C2, NTPCR, NUAK2, NUDT15, NUMBL, ODC1, OPTN, OSBPL3, OSTF1, P2RY2, P4HA2, PANX1, PCNA, PCNX2, PCNX4, PCSK7, PDIA5, PDP1, PERP, PFKFB3, PFN2, PHLDA3, PHPT1, PI4K2A, PIDD1, PINLYP, PITRM1, PKIA, PKM, PKP2, PLA2G4C, PLAT, PLAU, PLAUR, PLEKHA1, PLEKHB2, PLEKHM1, PLK2, PLK3, PLOD2, PLPP4, PLXNA3, PLXNB1, PMAIP1, PNP, PNPT1, POLH, PPFIBP1, PPP4R3A, PRDM8, PRKCD, PSMA3, PSMB9, PSMD14, PSME4, PSTPIP2, PTCHD4, PTGR1, PTPN21, PTS, PVR, QNG1, RAB1A, RAB23, RAB3B, RAC2, RANGAP1, RAP2B, RAPGEFL1, RBM38, RELN, RHBDF2, RNF114, RNF19B, ROR1, RP2, RPS27L, RRAS2, RRM2B, RTCA, RTN4, RUSC2, S100A3, S1PR3, SAT1, SCARB1, SCRIB, SDC4, SDK1, SEC14L2, SELENOI, SERPIND1, SERTAD1, SESN1, SESN2, SFR1, SGCB, SGMS2, SH3PXD2B, SH3RF2, SHC3, SLC12A4, SLC2A6, SLC30A1, SLC35E3, SLC37A2, SLC38A1, SLC41A2, SLC43A2, SLC4A11, SLC6A6, SLC7A11, SLFN12, SMTN, SMURF1, SOAT1, SORBS2, SOWAHB, SPAG9, SPATA18, SPATA7, SPOCK1, SPRY4, SPRYD7, SQLE, SRGAP1, SRXN1, SSR3, STARD4, STC2, STK39, STRIP2, STX12, STX6, STYK1, SULF2, SVIL, TAP1, TBC1D19, TBC1D2, TCAF2, TENM3, TFRC, TGFBI, THSD1, TIGAR, TLCD1, TLE4, TM7SF3, TMEM106A, TMEM144, TMEM156, TMEM217, TMEM233, TMEM62, TMEM68, TNFAIP3, TNFRSF10B, TNFRSF12A, TNFRSF21, TNFSF18, TNFSF4, TNFSF9, TOB1, TOM1L1, TP53I3, TP53INP1, TPM4, TRAF3, TRAK1, TRIAP1, TRIM32, TRIM35, TRIM69, TRNP1, TRPM3, TRPV2, TSPO, TSPYL2, TTPAL, TUBB6, TUBG1, TUSC3, TXN, TYMS, UAP1, UBC, UBXN2B, UCHL3, UHRF2, UNC5B, UPP1, UXS1, VAC14, VEGFC, VSIG1, VWCE, WDR41, WDR47, WDR75, XPC, YEATS4, ZDHHC16, ZDHHC2, ZDHHC21, ZNF117, ZNF185, ZNF219, ZNF385A, ZNF525, ZNF561, ZNF79, ZNF827
Column: DataSheet2.XLSX-Gene_lists_Fe_ions-Fe_6
Caption: enrichment analysis revealed that, 1 day after exposure to a single X-ray dose of **2**  Click here for additional data file

Genes (645): AAAS, ACAT2, ACD, ACER3, ACOT11, ACTL6A, ACYP1, ADK, AFG2A, AGPAT5, AK4, ALG8, ANLN, ANP32E, APOLD1, AQP1, ARHGAP11A, ARHGAP11B, ARHGEF39, ARL6IP1, ASF1B, ASPM, ATAD2, ATAD5, ATIC, AURKA, AURKB, BAG2, BARD1, BCL2L12, BIRC5, BLM, BORA, BRCA1, BRCA2, BRI3BP, BRIP1, BRIX1, BTNL3, BUB1, C11orf24, C18orf54, C1orf21, C1orf74, C5, C5orf34, CBR1, CBX5, CCDC14, CCDC15, CCDC18, CCDC34, CCDC59, CCDC86, CCDC88A, CCNA1, CCNA2, CCNB1, CCNB2, CCNE1, CCNE2, CCNF, CCSAP, CCT5, CDC20, CDC25A, CDC25B, CDC25C, CDC45, CDC6, CDC7, CDCA2, CDCA3, CDCA5, CDCA7, CDCA8, CDK1, CDK2, CDK5RAP2, CDKN3, CDT1, CENPA, CENPE, CENPF, CENPH, CENPI, CENPK, CENPL, CENPM, CENPN, CENPO, CENPP, CENPQ, CENPU, CENPV, CENPW, CEP128, CEP55, CEP78, CGAS, CHAC2, CHAF1A, CHAF1B, CHEK1, CHPT1, CHRNA5, CIP2A, CIT, CKAP2, CKAP2L, CKAP5, CKS1B, CKS2, CLMP, CLN6, CLSPN, CMC2, CMSS1, CNOT9, COX10, CPAP, CPSF3, CSE1L, CTPS1, CYP27C1, DARS2, DAW1, DAZAP1, DBF4, DBF4B, DCLRE1B, DCTPP1, DCUN1D5, DCXR, DDIAS, DDX21, DDX39A, DEK, DEPDC1, DEPDC1B, DHCR24, DHH, DIAPH3, DKC1, DLAT, DLGAP5, DNA2, DNAJC9, DNMT1, DONSON, DPYSL3, DSCC1, DSN1, DTL, DTYMK, DUS2, DYNC2I2, E2F1, E2F7, E2F8, EBNA1BP2, EBP, ECI2, ECT2, EEFSEC, EFHD2, EIF2B3, EIF4A3, ELOVL6, ELP5, ENOSF1, ERCC6L, ERFE, ERI1, ERLIN1, ESCO2, ESPL1, ETV4, EXO1, EXOSC2, EXOSC8, EXOSC9, EZH2, FAF1, FAM111A, FAM111B, FAM216A, FANCA, FANCC, FANCD2, FANCG, FANCI, FAR2, FARSB, FASTKD3, FBL, FBLN5, FBXO5, FEN1, FERMT1, FH, FIGNL1, FIRRM, FLOT1, FMR1, FN3KRP, FOXC2, FOXM1, FOXRED1, FUS, FXN, G2E3, GAS2L3, GEMIN5, GEN1, GINS1, GINS2, GINS3, GINS4, GLO1, GMNN, GMPS, GNL2, GPR4, GPSM2, GRWD1, GSTCD, GTSE1, H1-1, H1-2, H1-4, H1-5, H2AC13, H2AC17, H2AC21, H2AC4, H2AC8, H2AX, H2AZ1, H2BC13, H2BC14, H2BC17, H2BC21, H2BC26, H2BC3, H2BC5, H3C11, H3C13, H3C15, H3C2, H4C13, H4C15, HADH, HASPIN, HAT1, HAUS1, HAUS6, HDDC2, HELLS, HERC3, HEY2, HJURP, HLA-DPA1, HLA-DPB1, HMGB2, HMMR, HNRNPD, HNRNPH3, HNRNPM, HOXB2, HRCT1, HROB, HSPD1, HSPH1, HYLS1, IARS1, ICMT, ID1, IDH3A, IGFBP1, IGFBP3, IL18R1, IL33R, INCENP, IPO5, IQGAP3, ISG20L2, ISOC1, JPT1, KCNB2, KIAA0586, KIF11, KIF14, KIF15, KIF18A, KIF18B, KIF20A, KIF20B, KIF22, KIF23, KIF24, KIF2C, KIF4A, KIF4B, KIFC1, KLF2, KNL1, KNSTRN, KNTC1, KPNA2, LDHA, LDLR, LIN52, LIN9, LMNB1, LMNB2, LRR1, LRRC59, LYAR, LYSET, MAD2L1, MANF, MAP3K20, MARS2, MASTL, MBOAT1, MCM10, MCM2, MCM3, MCM4, MCM5, MCM6, MCM7, MCM8, MCMBP, MED31, MELK, MEST, MFSD2A, MGST1, MIS18A, MIS18BP1, MKI67, MLKL, MND1, MNS1, MPHOSPH9, MRE11, MRPL18, MRTO4, MSH6, MTFP1, MTFR2, MTHFD1, MTHFD2, MTRF1, MYBL1, MYBL2, NAGA, NANOGP8, NARS2, NASP, NAT10, NBN, NCAPD2, NCAPD3, NCAPG, NCAPG2, NCAPH, NCBP1, NCEH1, NCLN, NDC1, NDC80, NDST1, NEDD1, NEIL3, NEK2, NEMP1, NES, NET1, NFYB, NHEJ1, NIBAN1, NIF3L1, NLN, NOL11, NOP56, NOP58, NR2C2AP, NR2F1, NRGN, NRM, NSD2, NTSR1, NUF2, NUP107, NUP153, NUP155, NUP160, NUP205, NUP35, NUP85, NUP88, NUP93, NUSAP1, NXT2, ODC1, ODF2, OGFOD1, OIP5, OR10H2, ORC1, OSBPL11, PAICS, PAK1IP1, PAK6, PARP1, PARP2, PARPBP, PATE2, PAX6, PAXX, PBK, PCLAF, PDLIM7, PDSS1, PER3, PFAS, PGAM5, PHF19, PIGU, PIMREG, PKMYT1, PKN3, PLAUR, PLEK2, PLK1, PLK4, PNMA2, POC1A, POLA1, POLA2, POLD1, POLD2, POLE, POLE2, POLQ, POLR2D, POLR3G, POLR3K, POP1, PPIF, PPIL1, PPP5C, PPRC1, PRC1, PRIM1, PRIM2, PRPF38A, PRPF4, PRPS1, PRR11, PSAT1, PSIP1, PSMC3, PSMD12, PSMD14, PSRC1, PTGES3, PXMP2, RAB32, RAB8A, RABEPK, RAD18, RAD21, RAD51, RAD51AP1, RAD54B, RAD54L, RANBP1, RBBP7, RBBP8, RBL1, RCCD1, REEP4, RFC2, RFC3, RFC4, RFC5, RFWD3, RHNO1, RIBC2, RIF1, RIOX2, RLIG1, RMI1, RMI2, RNASEH2A, RNASEH2B, RNF26, RPF2, RPGRIP1L, RPS6KA1, RPUSD3, RRM1, RRM2, RRS1, RSRC1, RTTN, RUMY4, S1PR3, SACK1D, SACS, SAP30, SASS6, SCARA3, SCFD2, SEH1L, SEMA4B, SEPHS1, SERPIND1, SFXN2, SGMS2, SGO1, SGO2, SH3RF1, SHCBP1, SHMT1, SHQ1, SIGMAR1, SKA1, SKA2, SKA3, SKP2, SLC16A7, SLC17A9, SLC1A5, SLC25A10, SLC25A19, SLC38A5, SLC7A1, SLC7A5, SLCO2A1, SLFN11, SMAP2, SMC1A, SMC2, SMC4, SNRPA, SNRPB, SPAG5, SPATA33, SPC24, SPC25, SPDL1, SPIN4, SQLE, SRRT, SRSF1, SRSF2, SRSF3, SRSF7, SRSF9, SSRP1, STC2, STIL, STK39, STMN1, STRIP2, STX11, SUV39H1, SUV39H2, SVIP, SYT9, TACC3, TBC1D31, TDP1, TEX15, TEX30, TFB2M, TFRC, THOP1, TICRR, TIMELESS, TIMM10, TIMM21, TIPIN, TK1, TMEM171, TMEM201, TMEM62, TMEM97, TMPO, TOMM40, TOMM5, TOP2A, TPM3, TPX2, TRAF3, TRIP13, TRMT61A, TROAP, TSR1, TTF2, TTK, TUBB, TUBB4B, TUBB6, TUBG1, TUBGCP4, TUBGCP5, TYMS, UBE2C, UBE2S, UBE2T, UCHL5, UCK2, UGDH, UHRF1, UMPS, UNG, UQCC2, USP1, USP17L15, USP18, UTP20, UTP4, VCX3B, VRK1, WDHD1, WDR62, WDR76, WRAP53, XBP1, XPO1, XRCC2, XRCC3, YARS1, YEATS4, ZGRF1, ZNF367, ZNF511, ZWILCH, ZWINT
Column: DataSheet2.XLSX-Gene_lists_X-rays-X-rays_1
Caption: enrichment analysis revealed that, 1 day after exposure to a single X-ray dose of **2**  Click here for additional data file

Paper: PMC5622284 (part 2 of 3)
